Paper: PMC11476992
Source: Rummagene, which extracts columns of genes from supplementary tables. Genes are given as human symbols even where the study used another organism, and not in the table's order.

Column: ijms-25-10644.nxml-Table_1-Day_21_7_SWATH-MS_FC
Genes (10): AFP, CDH10, CDH20, CDH22, CDH4, CNTN2, ESM1, NEO1, NRCAM, RELN
